Paper: PMC7876028
Gene lists read by software from the paper's tables and supplementary files (Rummagene). Names were converted to human gene symbols, whatever the organism studied; row order is not kept.

Column: 41467_2021_20946_MOESM8_ESM.xlsx-Figure_5h-Unnamed_0
Genes (31): ACKR2 ARHGEF15 ATP5PF BAG6 C12orf57 C6orf47 C7 C9 CENPX CLIC1 DIO2 DIO3 ELSPBP1 F10 F11 F12 F2 F3 F5 F7 F8 F9 GPANK1 HMX1 MAB21L3 MSH5 PRB3 RLN2 UBA7 USE1 WHR1

Column: 41467_2021_20946_MOESM8_ESM.xlsx-Supplementary_Figure_6-Unnamed_0
Genes (12): ACKR2 C12orf57 C2 C3 C4A C5 C6 C7 C9 DIO2 DIO3 MAB21L3
